Paper: PMC9117698
Gene lists read by software from the paper's tables and supplementary files (Rummagene). Names were converted to human gene symbols, whatever the organism studied; row order is not kept.

Column: fphar-13-885053.nxml--Gene_name
Caption: the 2−ΔΔCt comparative method. The sequences of the primers used were list as follows (**Table 1**)  List of PCR primers used in this studyHumanGAPDHRIL-8GILZGLCCI1MouseIL-5IL-13IL-17FTNF-α
Genes (6): GAPDH GLCCI1 IL13 IL17F IL5 TSC22D3
